Source: Rummagene, which extracts columns of genes from supplementary tables. Genes are given as human symbols even where the study used another organism, and not in the table's order.

Genes (7): CYLD, CYP1A1, MAD1L1, NFKBIA, PIK3CA, RASSF1, TP53
Column: biomedicines-11-01528.pdf-4-Genes_Abnormalities

Paper: PMC10295754
